Gene lists read by software from the paper's tables and supplementary files (Rummagene). Names were converted to human gene symbols, whatever the organism studied; row order is not kept.

Genes (7): ACTB, CA9, FASN, HMGCR, LSS, MVD, TGFBI
Column: mmc1.docx-0-Gene_symbol
Caption: Supplementary Appendix

Paper: PMC6030230
